Source: Rummagene, which extracts columns of genes from supplementary tables. Genes are given as human symbols even where the study used another organism, and not in the table's order.

Genes (1308): HNRNPF SLC25A17 HNRNPA2B1 SQSTM1 SBF1 DDX41 SPTLC1 BUB3 OGA HELZ AP2M1 NUFIP2 RPS12 EIF2S1 CDC37 RPS27L C2CD2L PSMD7 NAP1L1 NAXE ATXN2 SEC31A PARP1 HAUS3 NRBP1 EIF3A MVB12A UPF1 PDIA6 ATP6V1A VPS37B OFD1 TUBB2A PDHA1 PSMC2 RAP2C SLC35E1 GOLGA2 PKN2 DCTN4 IDE BCAS2 RBM14 GAPVD1 NCDN CNN3 SF3B6 DYNC1LI2 CSE1L RAP1GDS1 SAMM50 HAX1 PLOD1 NUCLEOLIN MYBBP1A DTX3L RPA2 BAIAP2L1 NDUFS2 NCOA4 TRIM28 USP14 EIF4G2 RPLP2 CCT6A AHNAK RARS1 POLD1 VPS11 TGM3 TAB3 HIF1AN UBE2O IQSEC1 NAV1 MFN2 LARS1 PEF1 MLF2 SCRIB DDX23 PSMA1 CPSF7 SPNS1 DDX5 TOMM40 WDR62 NUDT16L1 AIFM1 EFHD2 KNSTRN EXOSC5 RPS13 SLC3A2 NUDC LDHA N4BP2 PPP6R1 PSMC4 RPS20 PPIA ATG101 CYP51A1 TELO2 YBX1 CSDE1 USP7 EIF4G1 CIP2A ACAD11 HSPA4 EIF3H CNOT1 BDH2 EML4 MCM6 DIAPH3 MAPK1 RPAP3 RACK1 UBAC2 NCAPD3 SNRPF CDK5RAP2 NFE2L1 UBAP2L PCBP1 FANCD2 RMDN3 FNDC3A USP54 CHERP DNAJB11 KPNA2 RCN1 ATAD3B NOP58 DDX21 MAGED1 LAS1L RTCB SMCHD1 RPLP1 DPP9 USP19 SND1 NCCRP1 NME1 URB1 FARSA IGF2BP1 RPAP1 MAP1S PPA2 MRPL3 EIF3G PCMT1 LACRT YBX3 MRPL13 FANCI DNAJA4 WDTC1 DHRS7B SLC16A1 ARHGEF1 MYL6 SEC13 VDAC2 AKAP12 NCLN PRH1 PCNT FANCM NOL11 PBDC1 UFD1 CCT6B XPO7 HDHD5 HSPA9 HCFC1 DMAP1 GEMIN2 DNAJA1 YIPF5 PIP IDH3G APRT AMD1 GABPA SF3B4 MMS19 OCRL TSLIG3A LARP4 SFPQ PEX3 PSMD10 RFC4 CLN6 WTAP JUP GGT7 AHCY DCP1A MYO19 PHB1 HK2 CBR4 DNAJC7 LMNA CHORDC1 PASK CWF19L1 PKM CPSF1 GADD45A NCKAP1 DUSP1 IMPDH2 VBP1 HSPA4L HPRT1 UBE2G2 PSMA6 SMG7 SDF2L1 TUBGCP2 SKA3 CHP1 PDCD2L SON GPN3 SF3B2 UTS2 SEC24A UMPS MTOR MCM4 DRG1 RRBP1 AIMP2 SUPT16H HNRNPK MTPAP ANKFY1 PSAT1 TAF2 KIF7 PDCD6 IPO13 WDR81 ARPC5 IGBP1 NEFL RAB3GAP1 NUP205 PRDX6 ATP1A1 SLC1A5 TPI1 OPA1 OSGEP USP11 NUDT21 PSMD1 RCE1 TRRAP NDUFA9 HEATR5A LLGL1 MSH2 DDHD1 NOSTRIN FLNC YEATS2 RPS14 NUP155 FSCN1 HSD17B12 DHX9 RB1CC1 CES4A SEC23A PRDX1 PREB YTHDC2 AMFR PRDX3 GGCT RHBDD2 TARS2 DDX17 PRRC2C CCT5 GMPS CACYBP STUB1 PGM3 NCAPG2 LTV1 ARGLU1 MAD2L1 DNMT1 SLC25A6 BCCIP HSPA8 CDC6 SRM KHSRP CNIH4 SLC25A12 ESPL1 DUSP16 RPL8 DICER1 MAP2K3 UBE3C RPS8 SEC24C OBSL1 BRMS1 NDUFS3 PSMC5 RPL4 PSMA4 EPB41L3 FAM120A RPL6 PRPF6 PPP3R2 ETFA KARS1 PSMD2 SLC25A10 PGAM5 PPAT NONO YME1L1 SNRNP200 ATP2A2 TAB2 POLR2H WDR35 ESYT2 AGL PCNA PNPT1 MCM2 SPTBN1 ATP6V1C1 TUBGCP3 HYOU1 HAT1 EXOSC10 DMXL2 DHX40 CKAP2 CAPZB PSMC3 RPS4X AK2 TRIM33 PFAS MRPL37 TIPRL NUP62 SMC1A MYH9 LYZ APOL2 DDX1 KCTD12 OSTC BAG5 RELA RPL5 SLC25A4 COMMD4 GTF3C5 TMEM165 STK26 TRIP10 VPS50 CUL1 EXOSC2 GPN1 ARHGEF18 DIS3 ANKRD52 RAB14 NFYC ZWINT NDUFB10 BUB1 PA2G4 KCTD6 POLR2E HECTD3 MELK LUZP1 RPL28 DAPK3 LTN1 CCT3 USP9X HSPB1 TRMT1 RPL7 FAM91A1 SCD TOMM22 EEF1B2 DYNC1H1 EIF3E DENND4A MAP3K21 OSER1 DUT AKAP8L KRT6B WAPL KCTD5 SSR4 C1orf198 POLR1C SLC25A5 HNRNPH1 DNAAF5 GIPC1 ARF4 SMG8 BIRC6 NAE1 RNASEH2A CDC73 SYNRG GSR RRM1 ECM1 HSP90AA1 PKD1 ARHGEF10 FABP5 MYO6 MPDU1 IRS2 EMD CEP97 EHD4 FBXO30 DENND5A PRMT1 PPP6R3 CASP4 UCHL1 DNAJB6 EIF4A3 HNRNPH3 ADD1 RPL38 SCAF1 MLLT11 KIF2C DNAJC11 PFDN2 INTS7 CAD CBR1 PMPCB CALR RPL30 NUP107 TIMM21 PSMB3 ILF2 SMARCA4 PSMA5 SNRPE TUFM ATG2B HERC5 FLNB VPS53 HELB CTDP1 PIK3R4 VPS28 DSP DYNC1I2 MCM3 TADA2B RLIM RTRAF CPSF3 GEMIN6 PSMD6 PDLIM7 CIAO2B ZNF207 AIP MYH14 YWHAH ASCC3 RPL12 VPS13C ATF6B FKBP4 HSD17B4 HARS1 XRCC5 CRYBG3 GFPT1 ADGB RDH11 ATXN2L ERCC6L EWSR1 DDX20 SMU1 ATP5F1C CSTA MCM7 NARS1 TASOR2 FLNA PRKAA1 PSMA2 NDUFA13 MTHFD1 RPS3A RNF31 NEK9 CAPZA2 MOV10 VDAC3 TCP1 RPN2 AP2A1 RFC3 HGH1 PSMC1 HAUS5 SETDB1 COQ8A ATP5PO NUP54 LARP1 MCMBP COMMD9 APP DDX6 SETX GALK1 HSPBP1 EXOC4 SPAG9 KIF5B POLR3A GNAS DNAH14 H1-10 SMARCC1 PRPF8 SPTLC2 HDLBP HSPD1 STAU1 CRKL HAUS8 TXN PSMB2 GTF3C1 EIF4A1 KLHL15 ZG16B NOL6 PPIB HNRNPA3 EFTUD2 GART EEF1D YWHAQ SLC25A39 SMC3 ELOC RPL10 SCO2 USP33 XPO5 ECPAS RHOT2 BRAT1 RAN PABPC4 SLC1A3 FRG1 PEG10 RPL18 ATAD3A GET4 RPSA MAGEB2 PRMT5 RANBP2 COPB1 BCR POLE DNA2 MED12 LAGE3 TK1 PSMD3 ADAR SSR1 PELO TRIM27 CCT4 PDXDC1 CLUH SSBP1 EIF5B PMPCA MTA2 RPS6 SERBP1 MIF PSME1 LGALS7 PRDX4 RPL14 RPL3 CEP43 IQCB1 EIF3D G3BP2 BAG2 EIF3M COQ5 MRFAP1 PAF1 RPL23A ZC3H7A USP15 UQCRFS1 DDX24 AP3S1 GOLGA4 TUBB CNOT9 MAEA UBXN1 KATNAL2 ATP1B3 SF3A2 SEC23IP AIMP1 INTS3 TTK SPAG5 EIF3F CASP14 PRKDC AURKB KDM5C GTF2I SDCBP ZC3HAV1L RO60 TIMM50 MATR3 STRAP NF1 PSMB1 RAI14 RPL21 SDF4 HACD3 TANC1 MAP1B CCDC97 PYGL PUM1 ATP12A ELP1 TARDBP TBL1XR1 EARS2 RPS28 NUP133 DCAF7 THRAP3 SRP14 LRRC47 COPA GANAB SSRP1 CEPT1 RPS19 PIP5K1A TTLL11 NFKB1 GTF3C4 RPL13 TUBB2B WDR48 AAMP PMS1 P4HB VCP TUT4 PLS3 CCT2 ZSWIM8 PRPF19 PITHD1 GCLM ATP5F1A ALMS1 SEC61A1 PNN NOPCHAP1 SRRM2 MAPKAP1 SF3B1 EXOC8 EPB41 ATP5PB POLE4 LGALS3BP CUX1 SLC25A13 TACC3 TUBA1C SENP6 HADHB PPP4C HSPA6 RNF40 SURF4 HAUS6 ZMAT1 HLA-E XPOT ERC1 RPS5 RAD21 MON2 IGF2R PPP1R15A DNAJB14 YWHAB KRT18 CEP295 HDAC6 HOOK1 EIF3L AARS1 DHCR7 GTF3C3 CS CFAP20 SPRYD3 EEF1G DLST LSM12 EIF3B UNC45A UCK2 EIF2B3 APOD CALU EIF3I EIF4G3 CTPS1 VDAC1 OGT BCLAF1 IMPA2 HMGCR PPP1R15B SLC35F6 ZNF282 IBA57 DOCK7 YIF1B TRABD CHD8 HOOK3 NUP188 NME3 AP1B1 TAF8 KIF13B AMPD2 ANKZF1 NPM1 RPL31 MORC4 PAICS ELAVL1 LPCAT1 GOT2 RPS23 RPS15A TBC1D15 UHRF1 FN3KRP COXFA4 BBS7 THTPA VARS1 CEP78 RPL7A SLC25A11 GEMIN5 SF3B3 G3BP1 IPO8 HNRNPD S100A9 VIM SNRPA1 ACD YARS1 WDR11 HDDC2 TUBB4A WARS1 LRRC59 RPS16 XRCC6 FAF2 TUFT1 ARMC6 EEF2 BLTP2 BOLA2 TIMM17B QPCT PSMB5 DCTN1 UBR5 CSTB VPS26A RUVBL1 TUBGCP4 PARS2 HDAC1 TRIM65 PPP2R2A TRAPPC3 CNOT8 NRDC SUGT1 TRIM32 PRKAR2A HECTD1 UQCRC2 XRN2 TRIM5 HEATR1 DNAJB4 CLTC CKB RPS11 SMTN AHSA1 PTDSS1 ACTB POLR3D DDB1 PHLDA2 CCT8 MAGED2 TP53BP1 SRPRB DARS1 PSMB4 HNRNPA0 PPP2R1A DNAJA2 CNOT3 PIK3C3 ACSL3 SKIC3 WDR36 PDHB TTC27 ADRM1 POLR1B PSMA3 THOC2 TMEM33 CARMIL1 DNAH10 SFXN1 ALDH18A1 TMEM94 MCM5 SFN PI4KA ACO1 HSP90AB1 CAPNS1 YTHDF2 CLINT1 AMBRA1 CDC42EP1 PSMD13 IPO5 PSMD11 FBL CUL4B C1QBP BAG6 P4HA1 DHX15 WDR6 SDC2 POLR2B STIP1 HEATR6 GET3 FLII SHROOM3 PHB2 ARAF BLMH RBX1 DCAF8 MACF1 AUP1 RPS7 CDK1 SMC2 HK1 SLX9 PKP1 PRSS3 IMMT SPTBN2 GEMIN4 IPO7 CCDC93 NDUFS7 DHX16 LRPPRC NUBP2 MSH6 HDAC2 TFB2M TTF2 RPS24 MYO1B RPS27 ANAPC1 DIAPH1 EXOC1 PSMD14 ACTR2 RARS2 TSC2 RPS18 BRAP NOL9 CPSF2 VAT1 ZNF281 ZC3H11A DNAJC10 CDC45 CAPZA1 IARS1 BOP1 SMC4 GLUL ARF5 RNF115 STX18 RPL22 YRDC ABCE1 XPO1 BTAF1 CDC123 SLC25A1 CUL2 RPN1 STIL AGPAT5 TECR MAD2L1BP TBCD FAR1 COG1 DDOST ZNF598 LIG1 IK NUP43 ARL1 ERAL1 SLC25A3 USP1 PGK1 NUP88 MYH10 NOP56 MTREX CCT7 LDHB YWHAE TAF7 SIPA1L2 ALDOA SNX9 KIF3C TUBGCP6 POLA1 ABCD3 HNRNPM URB2 ACLY STAT1 AASDHPPT INTS1 SHMT2 MTFR2 MDN1 NTPCR RAD50 RPS3 ASXL1 SACS CDC23 NACA RPL27A MDH2 EIF4A2 MYO1D ICE1 COPE MFN1 EIF2S2 LRCH2 PSMG1 AGAP3 ELAC2 YWHAG OS9 NFXL1 HSD17B10 CHCHD3 MAT2A TCAF1 ELOB ACTG1 SNX17 ANXA1 CDK17 PRDX2 PCID2 H4C1 GTF3C2 IREB2 LIMD1 CSTF3 TBL2 ANKRD17 NEFM S100A8 PSMD12 HUWE1 DPM1 GBF1 BAG3 POLR1A MCM3AP FASN HADHA DYNC1LI1 ACTL6A HNRNPR NCAPG RBM39 GCN1 RPS2 POLR2A CDK4 LGALS1 RNF10 NUP214 DNAJB1 RPL27 TAB1 DHX36 EPPK1 MCL1 COPB2 GIGYF2 POLR2G VPS13A PKN3 DAD1 PWP2 MTR SMAP2 CTSD PSMD8 ALG1 RPL23 SNRPD3 TBC1D2B RFC5 BAG4 ZC3HAV1 PPP6C PSMA7 SKP1 KIF11 WDR77 ISYNA1 KHDRBS1 TTI1 CREBRF RPS29 RNF126 TCERG1 CHEK1 HIGD1A PPP1CC EPRS1 RANGAP1 PLEC RBBP4 ATXN10 CAT UBA6 AP3D1 MT-CO2 ERH CDSN DNAJB2 POLR2C RUVBL2 TUBAL3 FKBP8 SFXN4 DMD ACACA TRAFD1 TTC1 MLF1 ANKHD1 GAPDH NUP98 PITPNB GOPC SMG1 TTLL4 TUSC3 ARG1 SIRT5 APAF1 RAB32 WDR45 SLC7A5 IPO4 ATP6V1H LARP4B COPG1 PJA2 TANGO6 CCDC88A ZNF507 NUP160 HLTF CDK9 PPP5C NAP1L4 ASNS HNRNPC EPB41L2 PIH1D1 SF3A3 TTC21B DNM2 UBA1 TMCO1 DSG1 ISOC1 NSF DSC1 SMC1B UBL4A PCM1 LBR SLC25A21 SCO1 RNF5 DHX30 AZGP1 COL1A1 CDIPT KNL1 UBR4 TARS1 EXOSC3 NSUN2 TRAF6 RBM8A RCC2 HSP90B1 CDKN2A PHGDH DNAJA3 EIF4E UXT SLU7 SEC16A KATNA1 PDLIM5 EXOSC9 CLPB KANK2 POLQ CKAP5 ENO1 SERPINH1 ATP5F1B BSG TUBB4B RANBP1 RPS9 TFDP1 RAP1GAP PRKAR1A CEP170 LAMB4 CTNNA1 SIAH1 SNX4 MTHFD1L KIAA1671 S100A7 NUDCD1 HNRNPU CALM1 RBBP7 CYC1 NCAPD2 TMPO RCN2 ABCF2 HSPH1 TBC1D4 SSR3 RRM2 SLK RPL11 NFKB2 LRBA CBS PPA1 ESYT1 SFMBT1 CAND1 TRIP13 REPS1 EIF4H RICTOR YWHAZ KDM1A HSPA5 MAP7 PIK3C2A LMNB1 HNRNPUL1 CTNND1 QRICH1 SDHA TNPO1 SKIC2 DNAJB12 PTGES3 TUBB6 AAR2 TNRC6A KDM3B POF1B RPL35 SMARCE1 CCAR2 RPL24 METTL4 ARCN1 RPL10A RADX CA2 CEP85 KPNB1 DCD RPS25 XRN1 ANAPC10 KLHL21
Column: elife-72374-fig6-data5.xlsx-proteinGroups-Gene_names
Caption: globin domain revealed a prominent enrichment of endogenous CaM (Figure 6—figure supplement 3 and **Figure 6—source data 5**)  Raw mass spectrometry (MS) data of the ADGB globin IP vs. GFP control IP

Paper: PMC9249397
